Paper: PMC8795687 (part 6 of 7)
Source: Rummagene, which extracts columns of genes from supplementary tables. Genes are given as human symbols even where the study used another organism, and not in the table's order.

Column: Table5.XLSX-KEGG-Unnamed_61
Caption: Click here for additional data file
Genes (76): HSP90AB1, ADCY8, TAP1, SV2A, DNM1L, ARAP2, SGCB, POLR1B, RPL36A, ARAF, ACTN2, E2F3, PPP3CA, ICAM1, CCNE1, PRKACA, VEGFD, TGFB2, IPPK, PRKAG1, TP53, LTB4R2, BCL2, SNW1, GNS, C3, PLCB3, PTEN, HMGCS2, UGT2B7, PXMP4, TGFB3, ERN1, CCND2, ADH6, POLD4, HLA-E, CDKN1B, GJA1, FER, MAP2K1, PRKAR2A, G6PC1, KCNMB1, PLPP1, MPL, MAP2K2, MAX, PLA2G4E, DCC, ADCY5, IL1B, PIK3R3, LAMA2, MYH10, ALDH3B1, CYCS, RIGI, CXCL11, PDC, TPM3, COX8A, DET1, PLCG2, E2F2, CCND1, CREB3L3, CLDN10, FGR, HLA-DQA1, NFATC1, COX7C, YWHAG, TNF, ACTN4, PLG

Column: Table5.XLSX-KEGG-Unnamed_62
Caption: Click here for additional data file
Genes (76): MYC, BTK, ADCY2, HLA-DQA2, CDKN1A, IQSEC2, LILRB3, PPT2, CALM3, ORC3, DUSP10, C1QB, PGM1, GNAQ, IL1R1, CREB3L4, PLPP2, TAB1, MAP2K7, G6PC1, OR7A10, PGR, ITGA2, RPL12, SMAD6, CXCL6, PRKCA, PIN1, UQCRC1, MAP2K1, KCNMA1, NRXN1, PNPLA4, YWHAE, HLA-DRB1, MYH4, GJA1, KIR2DS3, BAIAP2, OCLN, CRK, DCC, HBEGF, PIK3CA, CALML3, CD44, ALDH3B2, E2F3, GUCY1A2, IFNA1, AR, ADCY9, RNF7, SHISA5, CARD11, CAMK2A, GNB3, SPRED2, GNAI1, PIK3R1, UGT2A1, UPP2, MYL3, ACTN1, CACNG2, ATP5MC1, COX7C, CLDN8, E2F2, EHHADH, PRKAR1B, C3AR1, BCL2L1, PEX10, DHX15, PPID

Column: Table5.XLSX-KEGG-Unnamed_63
Caption: Click here for additional data file
Genes (71): MAVS, HLA-DPA1, IFNA5, PIK3R3, CCNA2, DAG1, CDC42, ITGB8, FGF9, IL2RA, SDHD, RHOA, CACNG2, MAPK9, GNB2, CFD, MAP2K6, ASIP, HSPA8, TRAF4, EGF, ALDH1A3, FHIT, RAET1G, ADCY6, CCND3, BMPR2, DNM1, PIK3CG, ACTN3, CCNB1, GNAS, IRS1, GPI, NLK, ATP5PB, TNNT2, DNASE2, AGTR1, ARHGEF12, CYP3A43, MYH7, LYPLA2, E2F2, CTNNA3, CLDN2, UQCRHL, UBC, HLA-DQB1, CTPS2, PIK3CB, IL6, ATP6V1E1, PIK3R5, ADCY5, HTR2A, CCR2, ADCY1, HLA-F, PIK3R2, PAK2, CALM3, BIRC2, PIK3CA, RPL13, CREB3L3, PRKACB, UGT2B4, ABCD2, WBP11, OR13C5

Column: Table5.XLSX-KEGG-Unnamed_64
Caption: Click here for additional data file
Genes (70): RPL41, CAMK2B, HLA-DPB1, PTTG2, PIK3CB, ADCY7, UNC5D, PLCB4, PIK3R3, KITLG, PTPN1, BDKRB2, OR9G4, GALR1, HLA-C, HSP90B1, HLA-DRA, PIK3CD, HNRNPU, MET, ALDH3B1, ACTB, CCNG1, ADCY3, PPARG, CACNG3, UGT2B17, POLR2J2, PPP1R17, PLA2G2C, ITGA6, TNXB, GDF6, ACTN2, TUBA3C, IFNK, ATP5F1E, FGFR2, PLA2G3, PIK3CA, MYH6, CLDN6, MAPK10, ATP6V1B2, PRKACG, IFNA4, SDHB, IRAK3, PEX7, CCL25, MARCKS, EREG, C1QA, ATP5F1A, CAMKK1, SORT1, RHOA, MYL2, PIK3R1, CCL24, SOS2, C3, KIR2DL4, UBE2U, IFNA17, UGT1A9, FGF8, BUB1, CSF1R, LMO7

Column: Table5.XLSX-KEGG-Unnamed_65
Caption: Click here for additional data file
Genes (72): PPARD, PLA2G3, DHX58, ITGA6, PTPN11, UBE2Z, NCF1, BCL2, SRD5A2, ACTN3, HLA-B, HLA-E, CAMKK2, IL6R, CDK6, PPP3CB, MYL9, PRKCG, CRKL, FYN, PIK3CD, MAP2K1, LYN, IFNA21, TGFB1, CTNNBL1, CSF3, BMPR1A, AGTR2, PRKX, SRGAP2, UQCR11, PDE1C, PIK3CB, AGPAT1, ALDH3B2, H2AC11, DHDH, PTPN6, BACE1, MYH9, CDA, CANX, IFNA2, FGFR4, HLA-DQA1, PPP1R12A, RPL10, PRKACA, PLA2G2C, LAMA3, ACSL5, ARAF, SOS2, RPS6KB1, SHH, OR10H5, COX5A, ASAH1, GNAI2, GNAI3, ADCY5, SFN, PKMYT1, PIK3R2, C1R, ADCY2, CAMK2D, FGF7, SDHC, UGT2B15, CCNE1

Column: Table5.XLSX-KEGG-Unnamed_66
Caption: Click here for additional data file
Genes (71): GSTO2, PINK1, ACP1, RAF1, IFNA6, CALML3, PLA2G2D, ADCY1, ATP6V1B1, CLDN5, GUCY1A2, E2F1, NCK2, PEX13, RPL39, FGFR3, PRKCG, PDCD1, CALML6, PARD6A, ITGA2, CCNB3, PTPN6, ATP6V1G3, MC1R, TGFBR2, PRKACB, RPS6KB2, LAMA2, UQCRQ, HLA-DQA2, CREB3L2, SEMA6C, FGF6, CYSLTR1, AP4E1, TBK1, BCL2L1, CRKL, PIK3CD, C1QC, OR4P4, HLA-DOA, PRKAB2, UBA7, PRKCD, PRKACA, HNRNPK, BMPR1B, GNG4, NT5M, RASGRF1, SSTR5, MYH8, GNAO1, KIR2DS1, GNAQ, PLN, IRS4, TLR4, CDK6, LAMB4, CAMK2G, ACSL1, PLCG2, SPDYA, LCP2, CYP3A43, ARAP3, IFNLR1, PLCG1

Column: Table5.XLSX-KEGG-Unnamed_67
Caption: Click here for additional data file
Genes (69): FGF5, GNG3, ASAP3, IFNA7, SHC2, HLA-DOB, SSTR4, PAK5, PRKACG, HTR2C, CCND1, STING1, UGT1A9, PTPN1, CDK1, GAB1, TRA2A, POLA1, PIK3CD, PRKCB, MYL3, DUT, TAB1, UGT2B10, SCD5, LAMA2, THBS1, PRKACA, PLCG2, PRKCG, DNAH2, ACVRL1, ACSL3, GNAZ, PEX12, SHC1, COX7B, VHL, CDK2, PLD1, TFDP1, CLDN1, TGFBR1, ITGA1, RPL11, WNT3A, MYH11, CCDC6, GNA14, ASAP2, SOCS2, CFI, CDC42, KIR2DL2, ILK, PRKAB1, LPCAT2, SDC3, APBB1, BIRC2, MAPK9, HLA-DQB1, FGFR1, OR2C1, PPP3CA, SEMA6B, PRKCH, BCL10, GALNS

Column: Table5.XLSX-KEGG-Unnamed_68
Caption: Click here for additional data file
Genes (72): MAPK10, PRKCA, RAB11B, RIPK2, UGT2B7, PLA2G12A, NFATC2, IFNW1, PRKCD, ATP5PF, KIR2DL3, APC, ACOX1, PDE1B, CACNG5, PRKAA2, SHC2, FYN, MITF, IFNA1, CDK2, NCOA4, TNNT2, GNAI1, IFNA8, NRXN2, RPL8, EHHADH, PIK3CG, PPP3CB, PARD3, ATF4, AP4M1, CCNG2, H3C7, SNRNP200, SRC, PDE3A, SLC25A6, FGF14, PLCZ1, HTR2B, DVL3, OR1F1, HLA-A, ICAM1, MAPK11, PTEN, SERPING1, GSTO2, CSF3R, COX7A1, ZBTB17, MET, PRKAR2B, ACSL4, TGFB2, PRKACB, ADCYAP1R1, IL4, ESPL1, PLA2G2D, FGF3, RAPGEF1, ITGB8, PAK3, UBA1, MAPK3, POLR3H, PLA2G2C, ATP6V1C1, ACVR2B

Column: Table5.XLSX-KEGG-Unnamed_69
Caption: Click here for additional data file
Genes (70): RPL9, CLDN10, OR1D2, TUBB8, ACVR2A, HDAC1, RHOA, TGFB3, FGF17, CAMK4, ITGB8, AGPAT2, PLA2G2D, CALM3, ANAPC10, MAP2K2, PLA2G4F, PEX14, CD2, TSHR, PIK3R3, FOS, DVL2, PRKACG, ATP6V0C, UGT2B4, TNF, CDK1, KRAS, UCKL1, CDC42, TP53, SP1, PRKACB, HSPA1L, MYL2, GNG10, PLCG2, AZI2, CYCS, CACNG4, PIK3R1, GRB2, IL7, TSC2, COX7A2, PIK3CG, ACSL3, PI4KB, PSAPL1, PLCG1, MASP2, CCND3, IFNA10, ITGA6, RAC2, UBE2NL, MYL3, TLR2, PIAS4, FGF4, CISH, PDE2A, UGT2B10, KLRC4, SEMA3D, RAB11FIP5, PRKCE, MAPK11, MYH10

Column: Table5.XLSX-KEGG-Unnamed_70
Caption: Click here for additional data file
Genes (67): SDHA, SH3BP2, ACTN2, IFNA13, TNNT2, FGF16, GRIK1, COX6C, CHP1, FOS, CD37, PRKCQ, PIK3R1, CALM3, NFYC, PPP1CC, IDUA, BAD, CDK4, TUBA8, MAP2K2, BCL2, CAMK2A, TCF7L1, EPHB4, PRKAA1, ARPC2, PLA2G12A, AGXT, HLA-DRB1, PRKACG, CASK, POLR2J3, FGF1, OR10A4, BCR, NFATC1, CXCR3, NLRX1, ITGA2, PLD1, ACVR1, CLDN16, RBSN, COX6B2, PIAS4, PPP3CA, THBD, CSF2RA, ESPL1, H4C4, RPL13A, UGT2B17, UGT2B7, CDC26, CXCR4, SORBS1, PLA2G2A, PLA2G2D, UQCRHL, HSPA1B, INS, GNAI2, ACSL4, PTPN6, PDE1C, CDC42

Column: Table5.XLSX-KEGG-Unnamed_71
Caption: Click here for additional data file
Genes (66): GNG11, PIK3CG, PDGFA, HLA-DRA, IRF7, CAMK2B, MAP2K1, PLCG2, RBM22, PDGFRA, INPP5E, NFATC2, CSF3R, CALM3, CLDN8, IFNA14, ADCY3, PRDX1, IL9, NECTIN2, RAC1, TTN, PPP1CB, TSHB, ITGA1, IRAK4, CHKB, CD2, PIK3CA, HSP90AA1, TRAF6, POLR1A, EPHB6, ADSS1, ATP5F1A, ESAM, SLC2A4, MAP2K2, HDAC2, MAPK13, ANAPC11, WNT16, GNAI3, IDS, ANAPC10, PIK3R2, BMP4, LYN, FGF10, FGF2, FCGR2C, AIRE, CALML6, CYBA, DSP, UBE2J1, RPL7A, UGT2B4, UGT2B15, BID, COX17, MYL2, OR5B3, LAMC3, COX4I2, CLDN23

Column: Table5.XLSX-KEGG-Unnamed_72
Caption: Click here for additional data file
Genes (59): PECR, NFATC1, HSPA2, ATP6V0C, HSP90AB1, RNF125, ATP5F1B, PIK3CG, COXFA4L2, E2F5, PRKCD, ACTB, CAMK2D, MAP2K2, SEMA4D, SLC25A5, HLA-DRB1, OR7D2, IFNA16, CLDN2, DES, AGAP1, TGFB1, RPS26, KIT, FGF11, PDGFB, COX7A2L, LYN, MTOR, TP53, PISD, PTPRC, ACTN4, NFYA, PLA2G12A, CACNA1D, CD3D, FBXO4, MAP2K1, PTPN5, MADCAM1, CLCF1, IL7R, TGFB2, CDH1, ADA, GRIK2, UGT2B17, GNGT1, POLR3B, TUBA4A, SV2B, PDGFRA, PIK3CB, ACTG1, H4C12, DAAM1, RAD21

Column: Table5.XLSX-KEGG-Unnamed_73
Caption: Click here for additional data file
Genes (59): IL17B, PIK3CG, FAS, VAV3, SDC2, TRAF5, BMP2, ENTPD8, HSPA1A, FZD3, SLC25A4, UGT2B15, MAP2K7, PLA2G4A, DNM3, CX3CL1, TNC, ADCY3, IL4, E2F3, CD3E, BUB1B, ACSL1, PLD2, ADCY4, COX5A, ITGA6, MAPK3, CGN, CDC27, IL12RB1, GALC, TCF7L1, MAPK9, MKNK1, CHD8, RPS27, KIR2DS5, SEMA4B, HLA-DRA, CAMK2G, NCSTN, PRKCG, FGF21, MACROH2A2, ITGA10, GRIK3, PIK3R1, CTNNA3, CBLC, ACTN3, MAPK1, NFYB, ENTPD4, ADCY2, IQGAP1, COX6B1, CAMK2D, OR56B4

Column: Table5.XLSX-KEGG-Unnamed_74
Caption: Click here for additional data file
Genes (58): FGF12, FOXO1, SOCS2, PCYT1B, TRAF3, CASP9, PIK3R1, GNGT2, IL1R2, COL11A1, HLA-F, FRAT1, ADCY1, MAP2K3, DVL1, GNPTG, POLE2, MAPK10, ACVR1C, RPS6KA2, CACNG5, PIK3CA, ATP5F1C, MARCKSL1, AGAP2, NECTIN1, RAC1, HRAS, ZMAT2, CAMK2G, ACTN1, PEX11A, PIK3R2, PAK2, ACTN2, RPS25, SDC4, PRKCQ, FYN, OR13F1, TGFB3, ADCY2, PAK1, CD38, ITPA, OCRL, IL12B, E2F2, H4C6, GRAP2, DFFA, CXCL12, UBE2A, GRIA4, ANAPC11, RAC3, CLDN6, ATP5PF

Column: Table5.XLSX-KEGG-Unnamed_75
Caption: Click here for additional data file
Genes (54): GRID1, MYL9, SDC1, CYCS, FASN, KIR3DL1, PRKACA, H2AZ2, RPS29, ITGA2, RCOR1, CBLC, E2F4, CACNG4, CDC42, TUBA1C, NEU1, SEMA4F, ITGA8, PIK3CB, PPP1CC, RPS6KA3, PDE8A, PIK3R2, IL13, POLR1C, MAPK1, XCL1, RB1, CDC27, ACOX1, CACYBP, ADCY1, GPAT2, PLCB2, IL5, TGFB1, OR13C4, CTSB, PIK3CA, GRB2, ARFGAP1, LAMC3, MYL11, PRPF6, MAGED1, GSN, PLA2G5, CD3G, PDGFRA, MAPK9, ADCY4, ACTN3, CCR10

Column: Table5.XLSX-KEGG-Unnamed_76
Caption: Click here for additional data file
Genes (57): DFFB, COX8A, CACNA2D3, MAPK3, RPLP1, M6PR, OR13C3, GRID2, PHKG1, GAB2, ITGB8, H4C3, CD1B, ECI2, ARAP1, TYRP1, UBB, PDE9A, IL12RB2, OSMR, COL11A2, ATP6V1F, HUWE1, PIK3R2, FGF13, ITGA1, POLE4, PRKACB, PIK3CB, PLA2G12B, CXCL5, RHOA, TRAF2, TJP1, CUL1, KIR3DL2, CDC25B, CHP1, LCAT, OCLN, F11R, CALML6, MAPK13, UQCRHL, DHX16, PIK3CG, IRF3, SKP2, CCND2, MAPK11, CTNNB1, HLA-E, CDK2, SP1, TJP2, CYCS, CRK

Column: Table5.XLSX-KEGG-Unnamed_77
Caption: Click here for additional data file
Genes (54): MAPK10, CCNE2, MAP2K2, HSP90AB1, BMP7, PPP1CB, UBE2B, RBX1, PIK3CD, PDE1B, CHP1, ANPEP, H4C11, RPS27A, MAP2K1, WNT4, PI4KA, CRLS1, GUSB, PIK3CA, CACNG5, TGM2, PLA2G12B, OR2T11, PVR, HMMR, CDC25C, CXCR4, U2AF1, BAD, XCR1, CHMP4B, RRM1, NOX1, GNAQ, TUBB1, IKBKG, SPHK2, TTN, IL11RA, CLDN5, MYL12B, CALR, CYC1, PPP1CC, CASP8, MC1R, ADCY3, IL10, COX7B2, NFATC2, CUL1, CROT, VAV3

Column: Table5.XLSX-KEGG-Unnamed_78
Caption: Click here for additional data file
Genes (53): SDHA, CLDN19, NFATC1, TGFBR2, MAPK11, PRKN, SRC, WNT10A, CACNG4, CACNA1C, ATP6V0A2, IL20, TSPO, LYN, IL12A, OR13C8, PTPRC, GPD2, LAT, BMP8B, HLA-DRB1, CYCS, CCNB2, SDC2, ACTB, RRM2, IFNA17, MAP2K1, INS, PRPF38A, MYH7, PIK3CB, COX7C, PRKAR1A, CLDN1, TP53, H4C2, CXCL11, MAPK13, ACTG1, AP3S2, CD1C, RPLP0, SMAD3, PPP1CB, NUDT9, CDC34, SLC25A6, ACSL3, HLA-DPA1, MAPK8, CBLC, EPHB1

Column: Table5.XLSX-KEGG-Unnamed_79
Caption: Click here for additional data file
Genes (52): EPHA8, ARHGEF12, PDGFA, IFNB1, HNRNPC, MYH6, MAPK3, HLA-DMB, PIK3CD, DCTN1, IRF9, PRKACG, NECTIN2, PIK3R1, CRKL, GLA, E2F3, SOS1, PLPP3, CASP3, ITGA10, HLA-DPB1, SDC4, SMAD4, CD1D, MAP2K1, CACNA1C, CASP7, ACSL4, FASLG, UBE2D1, S1PR5, OR2T4, POLR3D, RHOA, UQCRB, CCND3, TRAF1, ACAP2, CDK6, GNG2, PHKG2, RPS28, PPP1CA, ITGA6, INHBE, RAC2, POLD1, ROCK2, RASGRP2, ZFYVE9, PRKAG1

Column: Table5.XLSX-KEGG-Unnamed_80
Caption: Click here for additional data file
Genes (51): IFNA21, TCF7, BMP5, RPS24, MAPK1, GGA3, IFNA17, MAP2K7, CD1E, GDA, GNAS, POLR2B, PLA2G2A, BAX, MPDZ, CPEB1, ATP1B4, PLEKHO2, ADCY2, NT5C3A, CDC25A, PRKCI, OR52B6, E2F2, TGFB3, DES, ANAPC2, PLCB1, HRAS, ATP6V0D1, MC3R, COL5A3, MYLK2, IFNAR1, VPS25, PTEN, PDGFB, CDH1, PLCB2, DDX5, TGFBR1, PRKAR2A, MAPK11, UQCRB, H4C8, HLA-DQA1, PIK3CD, EPHB3, PIK3R2, UBA3, LIMK2

Column: Table5.XLSX-KEGG-Unnamed_81
Caption: Click here for additional data file
Genes (48): PLCB3, RAB22A, PIK3CG, MAPK1, ITGA2, UBE2E1, CACNA1F, LIMK1, MAPK3, MAP2K7, HLA-DRA, MAD2L2, ITGA8, GAB1, ATP6V0A2, PDIA3, GYS1, PLCB1, BMP6, RPS9, POLD2, IFNA6, CXCL6, PIAS2, DPYS, EPHB2, IFNAR2, PRKCI, HSP90B1, DNAL1, PRKAR1B, MC2R, CXCL10, DHX8, MAP2K2, MAPK13, HLA-DMA, PDGFRA, MYH7, HRAS, RAP1A, CD1A, TFDP2, SLC25A5, PIK3CA, OR3A1, COX6A2, THBS3

Column: Table5.XLSX-KEGG-Unnamed_82
Caption: Click here for additional data file
Genes (48): PIK3CB, ADCY1, DPYD, COX6A1, CLDN15, IKBKG, RSL24D1, EXOG, EFNA4, PIK3R3, ACTN4, GYS2, HSPA6, UBE2E2, SYK, TCF7L2, PRKDC, TICAM2, IFNA7, ZFYVE16, POLE, MAP2K6, POLR2A, COL6A6, HLA-DQA2, PLA2G4A, CCNE1, ANAPC2, PLCG1, CSNK1A1L, CALML3, PFN3, MYH6, NECTIN1, GABRR2, MAP2K5, CACNA1S, IL4, PRKACA, PLCB4, OR2AT4, MPL, FUCA1, EHD1, MET, IFNA21, ITGA1, CCNB1

Column: Table5.XLSX-KEGG-Unnamed_83
Caption: Click here for additional data file
Genes (47): RAP1B, NPC2, PLA2G4D, MAD2L1, PIK3R1, CACNA1S, PDE6B, UQCRH, IFNA8, H4C13, OR3A2, PRKCG, PIK3CG, PRKCB, ADCY4, CCR9, RPS23, EFNA3, HRAS, TNF, PLD1, TYMP, MAP2K3, HLA-DOA, THBS2, TGFB3, PLCG2, IFNA6, GRIA3, HLA-DQB1, COXFA4L2, IL1B, UBE2D2, FGF23, INPP5D, TEC, PRKACB, CD99, CCL27, DHX38, IL4R, SLC25A4, CACNG5, CCNE2, RPS6KA2, ACE, THBS3

Column: Table5.XLSX-KEGG-Unnamed_84
Caption: Click here for additional data file
Genes (48): CKS1B, TNC, ACTN1, INHBB, PPP1CC, PLD2, RYR3, POLR2D, RALB, RAC2, TYROBP, SDC1, IRAK1, PSME1, IL6, LIMK2, PIK3R1, PLCB3, CACNG4, ADCY4, UQCRFS1, AIFM1, GSK3B, LEPR, ISY1, CCR2, ANAPC4, HLA-DOB, RPS8, RAPGEF1, INHBE, TRPV1, SHC2, MECOM, ATP6V0D1, GNAL, UMPS, WNT1, OR4F15, MAPK9, CDC20, CLDN22, IL5, PDE7A, H2BC11, PIK3R3, GNAQ, PIK3CD

Column: Table5.XLSX-KEGG-Unnamed_85
Caption: Click here for additional data file
Genes (48): OR4F6, EP300, UBE2D3, IL5RA, XAB2, KLK3, ACTN1, UCK2, INHBC, PIK3CA, ITCH, CCNB3, EFNB1, PRPS1, PIK3R2, CBLB, HBEGF, POLR2C, PLA2G5, SMAD2, ENTPD4, MAPK1, UQCRC2, CLDN10, IFNA7, ARHGAP35, GRB2, PRKACA, RPS21, GRIA2, FADD, THBS1, PRKACG, PSME2, LIMK1, HK3, CAV2, CCL25, THBS2, PPP1CA, PRKCH, PRKCA, RALA, RPS6KA3, IFNA10, CD40, NTRK1, ATP2B2

Column: Table5.XLSX-KEGG-Unnamed_86
Caption: Click here for additional data file
Genes (46): MAPK13, ICAM2, CAV1, EFNA5, RPS7, RPS6KA1, GSK3B, IL6, PXN, ITCH, CBL, ACTG1, H4C5, SNRPG, SGSH, PLCB4, OR1C1, PLPP1, ATP2B3, PIK3R3, IFNA13, PPP1CB, FGF18, CDC42, GNAS, POLR3GL, DCN, IFNLR1, IFNA8, PIK3R1, GRB2, MAPK10, PIK3R2, PIK3CG, FOXO1, MAPK3, DNAL4, SDHD, YWHAQ, GRIA1, ATF4, POLR1E, MYL11, PRKACB, UQCRC1, HSP90AB1

Column: Table5.XLSX-KEGG-Unnamed_87
Caption: Click here for additional data file
Genes (45): TK1, ATP2B4, MAP2K2, B2M, PIK3CB, CHEK2, MAPK3, SLC25A31, MYL12B, HLA-DRB1, MTNR1A, THBS1, YWHAQ, PIK3R1, PIK3R2, PRKACG, ICAM3, MAP2K1, NDUFB3, PIK3CG, WNT7A, SDHB, EFNB3, RPL10L, INHBA, SH3GLB2, GNAI3, RAC1, H4C7, CAV3, PAICS, ITK, IFNA10, CSF3R, GUCY1B1, WIF1, TBK1, MAPK7, PRKCD, IFNA14, SNRPE, OR4C15, CXCR3, UBE2Q1, AP1M2

Column: Table5.XLSX-KEGG-Unnamed_88
Caption: Click here for additional data file
Genes (43): LEPR, GRB2, KITLG, F11R, PIK3CA, LAT, PTPRF, OR1A2, PRICKLE2, CHP1, CSK, SNRPF, NT5E, SDHC, IFNA13, PLPP2, RAC3, TUBB6, H2BW1, PLCG1, CLDN8, PIK3R2, PIP4K2A, RPS6KA4, PARD6A, CCNE1, WNT7B, SOS1, HLA-DRA, ITK, ANAPC10, FGFR2, CDC23, BIRC2, CASP9, GNAS, RPL7, HLA-DRB1, COL5A3, CD68, NDUFB1, NT5C1A, MAPK3

Column: Table5.XLSX-KEGG-Unnamed_89
Caption: Click here for additional data file
Genes (41): WNT8A, TK2, RCHY1, CXCL9, CCL4L2, GUCY1A1, PRKCE, IFNA16, NDUFB2, RPL6, TNFRSF19, CLDN2, TLN1, PLA2G1B, MAP2K1, H2BC21, GRB2, EP300, MAP2K7, PIK3CD, ITPR1, CD63, PIK3R1, TUBB, ACTB, POLR2B, PLCB2, PLCG2, MTNR1B, COX7B, OR4N4, PORCN, CHMP6, DES, SNRPD2, HLA-DRA, IFNG, MAPK7, EFNB2, APC, CTNNA2

Column: Table5.XLSX-KEGG-Unnamed_90
Caption: Click here for additional data file
Genes (39): PLCZ1, PIK3R2, MAPK1, CLDN19, GSK3B, ARPC1A, RHOA, ITPR2, POLR3A, BAD, PIK3CB, GRIN2A, FOXO3, VTA1, CXCR4, COX8A, MAPK3, ARHGEF12, NDUFA10, VAV3, IL2, SUFU, LEP, MAP3K2, OR56B1, KIDINS220, RASSF5, PRKAG3, RASA2, CLDN6, WNT8B, MYH7, IFNA14, GLB1, UPP1, ACTG2, UBE2W, SNRPD3, ROCK2

Column: Table5.XLSX-KEGG-Unnamed_91
Caption: Click here for additional data file
Genes (38): AURKA, OR2A1, CDKN2A, PIAS4, FRAT2, SART1, PIK3CD, CLDN5, CTSF, CTNNB1, WWP1, MAPK8IP2, TUBA3E, NDUFAB1, COX7A1, PRKG1, KIR2DL5A, MOS, ABLIM2, RPTOR, GRM5, LEP, RNF41, HRAS, COL6A2, AGTR1, MC4R, PRKACA, RAC1, GRIN2B, WNT2, PDE6H, MYH6, CD40LG, PRKCQ, NCF1, ENTPD6, IL1R2

Column: Table5.XLSX-KEGG-Unnamed_92
Caption: Click here for additional data file
Genes (36): MT-ND6, RO60, PPP2CB, COX7A2, MAPK8, SYF2, IFNA16, PRKCG, PPP1R3C, MANBA, CLDN15, COL6A3, CDKN1C, PIK3R3, PIK3CG, SRGAP1, LAMC3, CLDN1, RASGRF1, ATP2B1, ENTPD5, CLDN11, GABRD, POLR2A, TLR3, PLA2G1B, DNAJC6, ATP6V0E2, BCAR1, RAC1, CASP8, OR5I1, PPIL2, SOS1, KIT, WNT3

Column: Table5.XLSX-KEGG-Unnamed_93
Caption: Click here for additional data file
Genes (36): PDE6G, CD70, COL5A2, CRNKL1, ITPR1, WNT5A, CDK4, TMSB4Y, CLDN7, MC5R, PRKCZ, ELOC, RAPGEF1, SOS1, CDKN1B, ICAM1, ARF6, SMC3, TRIM21, MAP2K5, CBLC, OR2A12, COX7C, ASAP1, MAN2B1, COX6C, TLR4, MAPK1, MT-ND6, NDUFA9, MAPK9, IL26, CALM3, EFNA2, ENTPD3, PRKACB

Column: Table5.XLSX-KEGG-Unnamed_94
Caption: Click here for additional data file
Genes (37): U2SURP, PTK2B, PLCB1, MAPK1, GNB5, RPS6KA1, EGFR, TAB1, MAPK10, NEO1, NDUFA9, WNT16, MYL12B, PPP2CA, PPP1R3A, ENTPD1, POLR2D, LYN, H3C4, TNFRSF11B, CLDN22, CHMP1B, GIT1, PPP3CB, OR7D4, ATP5F1B, GABRE, CDKN1A, CTNNB1, PSAP, MT-ND5, RASGRF2, ADORA2A, RASA1, COL6A1, UBE3C, IL19

Column: Table5.XLSX-KEGG-Unnamed_95
Caption: Click here for additional data file
Genes (37): IL10, DLG1, CTNS, PRKACG, GRIN1, MSN, DCK, UBE2J1, NDUFA7, ITPR2, PSD2, TLR1, PLCG1, NT5C1B, WNT6, EFNA1, VAV3, LEPR, H3C1, WNT3A, LAMA1, FGFR4, HLA-C, OR9A4, CDKN2D, MT-ND5, YWHAQ, RAMP3, KIR2DL1, TRPC1, CLDN4, PLCB3, ACTG1, RPS6KB1, GABRG1, HNRNPA1, PPP2R1A

Column: Table5.XLSX-KEGG-Unnamed_96
Caption: Click here for additional data file
Genes (36): RPS6KB2, RAB13, NT5C, DPYSL5, DVL3, SLC25A31, AR, ITGA9, MAP2K6, PRPF3, FOS, GABRG2, RAMP1, USP8, HRAS, CCNA1, MMP14, POLR2C, LIPA, PPP3CA, PAK1, PLCG2, PIK3R1, CXCR6, PLCB4, CLDN3, OR5C1, HLA-B, H2BC18, NDUFA8, ARPC1A, IL10RA, NDUFA7, GRIN2A, ANAPC11, FZD10

Column: Table5.XLSX-KEGG-Unnamed_97
Caption: Click here for additional data file
Genes (37): ADCY8, BAIAP2, NDUFA8, H3C8, SEMA3A, MAPK8, KIR2DS4, HRAS, PIK3CA, GNAI3, PRKCZ, RAC2, ESAM, SOS1, RELT, SRC, ACTA2, GABRG3, CREB3L2, ELOB, AQR, OR4K14, CHAD, CDKN2B, PIK3R2, AP1S2, UQCR11, NME7, GRIN2B, DNAI2, PLD1, ACTB, PLCB2, MAPK8IP3, TLR2, PPP2R1B, PSD4

Column: Table5.XLSX-KEGG-Unnamed_98
Caption: Click here for additional data file
Genes (36): LEP, H3C11, CDKN2C, GABRP, AP1M1, WWP1, OR1L6, FZD5, PRPF4, IRF5, PIK3CB, IFT57, AK3, MAP3K6, IL10RB, ANAPC13, FSHB, UNC5C, TSC1, CTNNA2, UQCR11, HTRA2, HLA-DMB, GRM5, COX6B1, DVL2, BCR, PRDM4, CRK, IQGAP2, PAK4, RAMP2, SAE1, CD48, ROCK2, ADCY9

Column: Table5.XLSX-KEGG-Unnamed_99
Caption: Click here for additional data file
Genes (35): PIK3CD, HLA-DMA, PARD6G, EPOR, RAP1A, RAC3, NCKAP1, ADCY6, MAPKAPK2, OR4L1, ADCY8, PIK3CG, CREB3L4, HLA-C, LAPTM4B, KIR2DS3, ITPR1, CASP3, MOS, PAX8, CXCL12, UBA2, IL19, NDUFA6, FZR1, GABRR1, POLR1H, H3C6, ITGA4, LHB, NRP1, TCF7L1, GRB2, CACNA1D, LSM3

Column: Table5.XLSX-KEGG-Unnamed_100
Caption: Click here for additional data file
Genes (34): RYR1, PKMYT1, BID, TJAP1, VAV3, IFNGR2, ITGA3, GABRB3, AK7, ADORA2B, NAPSA, PPID, IL11, MITF, PIK3R3, NDUFV3, LTA, CCR10, MAPK3, PPP1CC, MAP3K12, GSK3B, OR2M3, FZD3, HLA-A, IL6, BCL10, RHOBTB2, PLA2G2C, H3C3, CASP9, SMC3, SF3B4, CXCR4

Column: Table5.XLSX-KEGG-Unnamed_101
Caption: Click here for additional data file
Genes (35): IL4, PSEN1, ATF4, PPIH, PPP1CA, HLA-B, H4C1, ADORA1, ABI2, GNB1, CDK2, LAT, IL3RA, ITPR2, SPTAN1, ATP5F1C, ANAPC13, DKK1, MT-ND4, FGFR3, ITGA2B, RAP1B, PIK3R1, PLCB1, CUL5, F11R, MAX, SDHD, OR2T12, IL17A, RAC1, FZD2, ATP6V1E2, ADCY7, HEXB

Column: Table5.XLSX-KEGG-Unnamed_102
Caption: Click here for additional data file
Genes (34): ADCY5, CASP8, F2, MT-ND4L, FGFR1, SLU7, PPP1CB, CLDN14, ITGA7, SDHB, PCNA, PPP2R2A, NTF4, MT-ND4, ARAF, CDC26, GABRB2, OR14C36, GRIN2C, AP3S1, MAPK1, PRKCI, IL10, CRKL, IL3, IRF7, CXXC4, IL18, ADCY9, KIR2DL4, KEAP1, PDCD1, FYN, CALML6

Column: Table5.XLSX-KEGG-Unnamed_103
Caption: Click here for additional data file
Genes (33): IRAK2, PPP3CB, SYVN1, RASA1, CXCR2, PLCD1, ITGA5, MT-ND2, EP300, IL5, ULBP1, F2R, OR11H6, GRIN2D, CYP4A22, GMPS, H3C2, MAPK3, CTNNB1, MT-ND4L, DVL1, ADORA2A, SDHC, TNFRSF9, RARB, BUD31, SUMF1, TTK, CLDN19, PIK3R2, SEMA5B, XCR1, PIK3CA

Column: Table5.XLSX-KEGG-Unnamed_104
Caption: Click here for additional data file
Genes (31): FGF9, FOSL1, IL2RG, MCOLN1, TFAM, COX6B2, NPR2, PPP2R2B, MT-ND2, PTPRF, PHF5A, SH3GL3, PTK2B, GABRB1, PKMYT1, PKLR, PRKCB, PRKN, COL5A1, ADCY10, FOS, SSB, HRAS, ARHGEF6, OR2T34, OSM, KIR2DS1, CLDN9, PPP3CA, NTF3, FGF14

Column: Table5.XLSX-KEGG-Unnamed_105
Caption: Click here for additional data file
Genes (32): CDK2, COX6B2, IRAK1, CXCR1, SRSF10, POLR3K, PPP2R5A, CUL1, RARA, FPR3, HAP1, COL4A6, IL2RB, MT-ND3, INSR, SKP2, GDF5, H3C10, RRAS, AVPR1A, SEMA3B, ADCY7, PIK3CG, CDC42, MSN, AP1S1, ITGA9, RPS6KA2, OR2T10, CLDN15, CACNA1C, ULBP2

Column: Table5.XLSX-KEGG-Unnamed_106
Caption: Click here for additional data file
Genes (32): OR2T8, CD226, SRSF6, CCNE2, SOS1, PPA1, FGF8, CDC26, HEXA, COX7B, KIR2DL2, NOS1, VAV3, PRKCA, CBLB, WNT10A, TSG101, FPR2, RAP1A, PIK3CB, COX4I2, H3C15, PIAS2, RPS6KA3, IL15RA, AVPR1B, GSK3B, POLR1B, CLDN11, ITGAL, PLCB2, PDGFRB

Column: Table5.XLSX-KEGG-Unnamed_107
Caption: Click here for additional data file
Genes (32): E2F5, CCNB2, MT-ND3, FGF7, H3C12, COX7A1, COL2A1, MT-ND1, SNRPA, FPR1, RPS6, PNP, ROCK2, PLCB3, PPP2CB, CUL7, SEMA3E, PIK3R1, PIK3R3, FGF17, NPC1, SOS2, WNT4, ITGAM, OSM, OR2T3, PIK3CD, CACNA1F, KIR2DL3, IL15, CD99, HLA-A

Column: Table5.XLSX-KEGG-Unnamed_108
Caption: Click here for additional data file
Genes (32): DPYSL2, COL3A1, PPP2CA, OR2W3, FGF6, NCF1, PPP1R3D, SMAD3, COX4I2, RRM2B, RBM8A, CACNA1S, SLC17A5, ERBB4, RAP1B, ADCY8, TNFRSF10A, COX7A2, PPP2R5E, CLDN22, NPR1, FGF16, ITGAD, ADORA2B, CBL, CDK4, CXCL13, H2BW2, PLCB4, PIK3R2, CUL1, SNCA

Column: Table5.XLSX-KEGG-Unnamed_109
Caption: Click here for additional data file
Genes (32): TNNC2, CXCL10, PDE1A, SCARB2, FGF10, CNTNAP2, IL15RA, MT-ND1, FGF5, ITGAE, CHP1, LTB, COX6C, WEE1, SRSF7, MAD2L2, IFNG, NDUFB10, TCF7, FBXW7, IRAK3, H2AB1, HSPA1L, COL4A1, COX7B2, MAPK1, OR6V1, PPP2R1A, ADRA1D, CTNNA3, LIMK2, HTR4

Column: Table5.XLSX-KEGG-Unnamed_110
Caption: Click here for additional data file
Genes (30): OR6Q1, PAK4, CASP3, ATP5MG, HSPA1B, POLR2J2, SMAD4, TP53, H3-5, PPP2R5D, IFNGR1, IFNGR2, MPZ, RYR2, HTR5A, LIMK1, TNFRSF25, HRAS, PARVB, NDUFS8, ADRA1B, GRB2, SNRPA1, NOX3, E2F4, CLDN7, CUL2, HYAL1, MTOR, PLCB1

Column: Table5.XLSX-KEGG-Unnamed_111
Caption: Click here for additional data file
Genes (31): CUL3, HTR6, E2F3, CLN5, H2AC20, ERBB3, ITGA4, RAC1, IL15, TNFRSF10D, FGF11, ATP5F1B, OR9I1, ADCY9, ABLIM1, COL4A2, RYR3, NDUFC1, HPRT1, RAPGEF4, MYL12B, PIK3CA, LTBR, MAPK8, HNRNPM, PPP2R5C, FGF3, TNFRSF1A, ATP6V0E1, ADRA1A, MPZL1

Column: Table5.XLSX-KEGG-Unnamed_112
Caption: Click here for additional data file
Genes (31): PTPRC, TP53, IFNG, CYBA, GRM1, PPP2R5B, CTSA, NDUFA11, NDUFC2, FGF12, UQCRB, HSPA2, GRIN1, ROCK2, H2BC8, OR13C2, HTR7, BRAF, KCNMB4, PCK2, GART, ITGA3, TCF7L2, UBE3B, PPP2R1B, ADCY6, PIK3CB, IL22RA1, SNRPB, SYK, FGF4

Column: Table5.XLSX-KEGG-Unnamed_113
Caption: Click here for additional data file
Genes (31): COL4A4, SEMA7A, PIK3CG, TRA2B, PIK3CD, MRAS, RAB11FIP4, PPID, NDUFB10, NDUFS1, SOD1, FGF13, CHUK, PLA2G2C, CHP1, CUL4A, CD40LG, SMAD2, H2AB2, IFNB1, PAPSS1, COX6A2, HTR2A, OR1G1, ITGA2B, PCK1, IFNGR1, NECTIN3, E2F2, TPP1, KITLG

Column: Table5.XLSX-KEGG-Unnamed_114
Caption: Click here for additional data file
Genes (31): IFNB1, CLDN4, NDUFV2, H2AJ, VAV1, MICB, CLTA, CALML6, WNT1, GRIN2B, PHKG1, OR3A3, ITGA8, NDUFS8, ORC1, SNRPB2, GAB1, SH3GL1, PLA2G1B, GSK3B, APC2, CUL4B, RAF1, FGF1, EPHA1, GALR3, PAPSS2, MAPK3, ARHGEF1, VAV3, CD40

Column: Table5.XLSX-KEGG-Unnamed_115
Caption: Click here for additional data file
Genes (29): SNRPD3, ARAF, ITGA7, PTCH2, ORC2, MYLK3, MAPK8, NDUFC1, CBLB, OR1Q1, COX6A1, IFNAR1, EPS15, CYBB, FASLG, COX6B1, CLTB, PHKG2, PDPK1, PUF60, PRKCB, EXOC4, NDUFB6, ANAPC2, HTR1F, NCAM2, RPS6KA1, NT5M, NTN4

Column: Table5.XLSX-KEGG-Unnamed_116
Caption: Click here for additional data file
Genes (29): NCAM1, GHR, IFNAR2, SRSF5, CALML6, CCNE2, EP300, HTR2C, NDUFC2, CLN3, PRKCG, SOD2, ITGB3, FANCL, SHC2, NDUFS4, UQCRH, PIK3R1, TNFRSF10B, EPHA5, OR13A1, DNM1L, ITGA5, ADCY7, FGF2, CLDN3, MAPKAPK3, CBL, ADCY4

Column: Table5.XLSX-KEGG-Unnamed_117
Caption: Click here for additional data file
Genes (29): IFNG, IL18RAP, CLTC, SNRNP70, RAB3B, PIK3R2, ITGB4, IL21, ATF4, MYH14, FGF21, CDK6, ATP5F1C, HSPA1A, GUCY2D, IMPDH1, PDE1A, CD58, ANAPC4, NDUFS1, EPHA7, CXCL1, IFNAR1, OPRL1, UQCRFS1, IKBKG, NDUFB7, WNT7A, EIF4E1B

Column: Table5.XLSX-KEGG-Unnamed_118
Caption: Click here for additional data file
Genes (27): PDGFRB, IL20RB, ERBB4, BAD, IMPDH2, ORC4, IRS1, NDUFV1, VASP, GSK3B, FBP2, TNFRSF10C, OR5H6, NEGR1, CXCL9, SMURF2, EPHA3, ACP2, SHC1, ACTB, TFRC, PCBP1, HRAS, UQCRC2, NDUFV2, GIPR, H2BC13

Column: Table5.XLSX-KEGG-Unnamed_119
Caption: Click here for additional data file
Genes (28): LIPE, PIP4K2B, CLDN11, CCNB2, NDUFB6, ZNF274, BAX, EPHA2, PLCB3, ITGB5, CACNA1A, MAPK9, IFNAR2, PPIL1, IL2RA, H2BC10, CACNG2, UQCRC1, CDC23, NDUFB8, TJP1, HTR2B, GAA, WNT7B, POLR3H, OR6F1, IL17RA, SH3GL2

Column: Table5.XLSX-KEGG-Unnamed_120
Caption: Click here for additional data file
Genes (28): COX7B2, WASF2, SRC, MKNK2, EPHA4, GRIN1, MAPK1, SMAP1, NDUFS4, SDC3, OPRM1, OR2M5, POLR2J3, IL22RA1, PLCB4, ACP5, CBLB, GH1, NTRK2, MICA, NDUFS6, SF3B6, MAPK10, H2BC9, PSEN1, CDK7, SHC4, FGF23

Column: Table5.XLSX-KEGG-Unnamed_121
Caption: Click here for additional data file
Genes (28): PIK3R3, POLR1A, LIF, IL20RA, OR8D2, ITGB6, NDUFB9, PIK3CG, EIF4E2, BRAF, WNT8A, GRIN2A, WNT3A, NDUFB3, SEMA4G, CASP3, NAGA, MAD2L2, SRSF4, GALR2, ADCY5, PTEN, CBL, NDUFB7, H2BC17, CLDN7, RAB11FIP2, CACNG3

Column: Table5.XLSX-KEGG-Unnamed_122
Caption: Click here for additional data file
Genes (28): IL2, FGFR2, GH2, IRS4, H2BC4, PPP3CB, NDUFB1, WNT8B, NDUFS5, CLDN4, MAP2K2, OPRD1, NCR3, SLC9A1, NEDD4, NAGLU, NDUFV1, SRSF3, OR4C16, MKNK2, ERBB2, DOCK1, ARAF, ORC5, CXCR5, POLR3B, REST, MYH7B

Column: Table5.XLSX-KEGG-Unnamed_123
Caption: Click here for additional data file
Genes (27): ERBB3, DIAPH3, NDUFB2, OR4C11, CCL27, ITGB7, IL6R, WNT2, HCLS1, UQCRB, HDAC1, TRIM32, NTRK1, PTPRM, FGF18, H2BC14, GUCY1B1, LIFR, KDR, SNRPD1, FES, CD244, OPRK1, TRIP10, MECOM, NDUFS2, NDUFB8
